Paper: PMC5052267
Gene lists read by software from the paper's tables and supplementary files (Rummagene). Names were converted to human gene symbols, whatever the organism studied; row order is not kept.

Column: fimmu-07-00402.nxml--Chemokine_receptor
Caption: Natural killer cell subsets display a differential pattern of chemokine receptor expression (Figure **1**)  Chemokine receptor expression by NK cells and their respective ligandsCCR1CCR2CCR5CCR7CXCR1CXCR3CXCR4CXCR6CX3CR1Chemoattractant receptorsS1P5ChemR23, CCRL2
Genes (9): CCR1 CCR2 CCR5 CCR7 CXCR1 CXCR3 CXCR4 CXCR6 S1PR5
